Gene lists read by software from the paper's tables and supplementary files (Rummagene). Names were converted to human gene symbols, whatever the organism studied; row order is not kept.

Genes (126): ACAA1, ACAA2, ACADL, ACADM, ACADVL, ACLY, ACO1, ACO2, ACOX1, ACOX2, ACOX3, ADPGK, ALDOA, ALDOB, ALDOC, APOA1, BPGM, CD36, CPT1A, CPT2, CS, DERA, DLST, ECHS1, EHHADH, ELOVL1, ELOVL2, ELOVL3, ELOVL4, ELOVL5, ELOVL6, ELOVL7, ENO1, ENO2, ENO3, FABP1, FABP2, FABP3, FABP4, FABP5, FABP6, FABP7, FADS1, FADS2, FADS3, FAS, FASN, FBP1, FH, G6PD, GALM, GAPDH, GAPDHS, GCK, GCKR, GPI, H6PD, HADH, HADHA, HK1, HK2, HK3, HKDC1, HSD17B12, IDH1, IDH2, IDH3A, IDH3B, IDH3G, LDHA, LDHAL6A, LDHAL6B, LDHB, LDHC, LDHD, LPL, MDH1, MDH1B, MDH2, ME1, MINPP1, OGDH, PC, PFKFB1, PFKFB2, PFKFB3, PFKFB4, PFKL, PFKM, PFKP, PGAM1, PGAM2, PGAM5, PGD, PGK1, PGK2, PGLS, PGM1, PGM2, PGM3, PKLR, PKM, PRPS1, PRPS1L1, PRPS2, PRPSAP1, PRPSAP2, RBKS, RPE, RPIA, SCD, SCD5, SDHA, SLC27A1, SLC27A2, SLC27A3, SLC27A4, SLC27A5, SREBF1, SUCLA2, SUCLG1, SUCLG2, TKT, TKTL1, TKTL2, TPI1
Column: 42003_2018_200_MOESM11_ESM.xlsx-Foglio1-Glycolysis
Caption: a hypomorphic Pkd1 mutant mouse (Pkd1V/V), which results in a milder polycystic kidney disease phenotype2**9**  Supplementary Data 9

Paper: PMC6240072
